Paper: PMC12070741
Source: Rummagene, which extracts columns of genes from supplementary tables. Genes are given as human symbols even where the study used another organism, and not in the table's order.

Column: iai.00569-24.nxml-TABLE_2-Gene_name
Genes (9): TLR2 FOXP3 TGFB1 IL34 TNF GAPDH CSF1 TLR6 IL10

Column: iai.00569-24-s0001.pdf-7-Unnamed_0
Genes (8): FOXP3 TLR6 CSF1 TLR2 IL10 IL34 TNF TGFB1
